Source: Rummagene, which extracts columns of genes from supplementary tables. Genes are given as human symbols even where the study used another organism, and not in the table's order.

Genes (41): ADAMTS1, AMBRA1, APAF1, ATG10, ATG12, ATG16L1, ATG2A, ATG3, ATG5, ATG7, BAK1, BAX, BCL2, CASP1, CASP2, CASP3, CASP7, CASP8, CD44, CDH1, CDH11, CDH2, CDH6, CLDN7, CSF3, CTSB, DFFA, FGF8, GAPDH, HIF1A, MAP1LC3A, MAP1LC3B, MMP1, MMP13, MMP14, MMP2, MMP7, TGFB1, TIMP2, ULK1, UVRAG
Column: WO-24-43078.nxml--Symbol
Caption: Primer Library, RealTimePrimers.com were used for the gene expression analysis at mRNA level. In **Table 1**  mRNA fold change and p-values in the MSM cell line compared to the control group after FBLN1 siRNA transfectionGAPDHAPAF1BAK1BAXBCL2CASP1CASP2CASP3CASP7CASP8DFFAADAMTS1CD44CDH1CDH2CDH6CDH11CLDN7CSF3CTSBFGF8HIF1AMMP1MMP2MMP7MMP13MMP14TGFB1TIMP2AMBRA1ATG5ATG7ATG12ATG10ATG16L1MAP1LC3AMAP1LC3BULK1UVRAGATG2AATG3

Paper: PMC7836276
